Paper: PMC6662585
Gene lists read by software from the paper's tables and supplementary files (Rummagene). Names were converted to human gene symbols, whatever the organism studied; row order is not kept.

Column: v1.xml-Table_1-Gene_symbol
Genes (16): GDF6, ADGRE3, MUTYH, RARG, RAD54L, ANP32E, CAPN1, ELK1, SALL1, PMM1, GRB14, GPRC5D, DPM1, SLC1A4, CASP8, AMPD1
